Paper: PMC10290593
Source: Rummagene, which extracts columns of genes from supplementary tables. Genes are given as human symbols even where the study used another organism, and not in the table's order.

Column: 10142_2023_Article_1102.pdf-3-Genes
Genes (25): ADCY4, ADCY5, AKT3, BCL10, BID, CASP10, CASP7, CCL28, CXCL10, CXCL11, CXCL9, DFFB, FADD, FAS, GNG3, GNG5, MAPK11, MAPK8, NFAT5, NGF, PRKAR2A, SPP1, STAT5B, TRAF6, XCL1

Column: 10142_2023_Article_1102.pdf-6-Genes
Genes (15): ADCY1, ADCY5, ADCY8, ATM, BRAF, CARD11, DOCK2, KRAS, MAP2K4, PIK3CA, PLCG2, PTPRC, ROCK1, TIAM1, TP53
